Paper: PMC7868374
Source: Rummagene, which extracts columns of genes from supplementary tables. Genes are given as human symbols even where the study used another organism, and not in the table's order.

Column: fped-08-543309.nxml--Genetic_mutation
Caption: **Table 1**  Basic characteristics of different monogenic forms of hypertension with hypokalemiaCYP11B1/CYP11B2 hybrid geneCLCN2KCNJ5CACNA1HHSD11B2CYP11B1CYP17A1NR3C2NR3C1KIF1BSDHBTMEM127VHLGDNFRETSDHDMAXSDHCSDHASDHAF2NF1SCNN1BSCNN1GSCNN1A
Genes (23): HSD11B2, TMEM127, NF1, CYP17A1, KCNJ5, CACNA1H, SDHD, SDHA, SDHC, SCNN1A, SDHAF2, MAX, SDHB, SCNN1G, NR3C1, SCNN1B, CYP11B1, CLCN2, KIF1B, VHL, GDNF, NR3C2, RET
